Paper: PMC10536206
Gene lists read by software from the paper's tables and supplementary files (Rummagene). Names were converted to human gene symbols, whatever the organism studied; row order is not kept.

Column: pharmaceutics-15-02228.nxml--Markers
Caption: sequences of IL-6, TNFα, and VEGF were chosen from previous articles, as shown in **Table 2**  Primer list and sequencesIL6MMP3IL1βMMP9NF-κBTNF-αVEGFMMP2
Genes (5): IL6, MMP2, MMP3, MMP9, VEGFA
